Source: Rummagene, which extracts columns of genes from supplementary tables. Genes are given as human symbols even where the study used another organism, and not in the table's order.

Genes (2329): VCAN, PNISR, ECI1, AMN, TM9SF3, ZNF22, H1-10, PDGFRA, MLANA, UGT3A1, RPS18, CENPV, EMC7, EMX2, YPEL5, PEG10, ACO2, HDDC2, CBX6, ACAA1, RPL28, BUB3, ATP5PD, B4GALT5, RPAIN, SRPX, CHMP4A, LGALS3, RARA, PRPF38B, CD320, MAGED1, CCT6A, METTL9, EIF4G2, NCOR1, EIF3E, BIN1, IWS1, ATP5MK, ACP1, MRPL41, LAMTOR5, ACTN4, ABRACL, LSM7, SHISA2, RTL8A, SDC2, EPC1, MYH9, ARF4, MRPS15, NR2F1, MATN3, ADAM10, LMAN2, CPM, ETFB, EMC4, ATP5PO, ACAT2, SCAND1, PPP1CA, RPSA, COL15A1, THUMPD1, ARID4B, TUBB6, CISD2, ATP5MF, COPB1, EBF3, ATP5F1E, PGK1, MT-ND4L, AKAP8L, FZD3, CD151, UBE2L3, BCAM, MFHAS1, DTNBP1, CLDN3, PMM1, PRDX3, NIPSNAP1, MRPL14, FIBIN, HPF1, TIMM17B, DSP, MAD2L1, TAF9, DDOST, MYL11, NFIA, SEMA6A, RBPJ, SRP9, NRP1, IDH1, GDF11, TCEAL9, AGRN, ATP6V0B, TMBIM6, ITGAE, CCDC14, ATP5IF1, SOX9, CDH6, EDN3, FBL, TOMM20, SOX8, TPR, DYNLRB1, ZNHIT1, SPC24, ASAH1, MRPL22, UQCR11, TALDO1, MRPL20, CDK1, ACP5, MTRES1, DDX52, AKR1C3, ANXA11, IER2, COL1A1, CCDC174, CCNI, SPATS2L, CSTB, NDUFA8, HMGCS1, PXMP2, PDGFRB, MAGEF1, ATP5F1C, ACADM, SCP2, DYNC1I2, LRP2, C1orf52, PGP, RPL23, RPL36A, ANKRD11, HMGN1, CRISPLD1, JAG1, NCAM1, PSMC4, S100A1, PRRX1, ATG3, DHRS4L2, TSC22D4, PAIP1, SRSF6, POLR2J3, TSPO, COL3A1, POLR2E, SEC61G, UNC50, RTN4, FGFRL1, GNG3, ASPM, C19orf81, BRD2, SMC2, UBXN1, TMPO, TTC1, CFL2, GNB2, RIDA, CYB5R1, RAMP2, MRPL54, MRPL33, C11orf58, CENPH, ID1, SSTR2, TMEM179B, KIF5B, IGFBP2, GNAS, LITAF, FGF13, BLCAP, RDX, LDHA, VRK1, GLG1, WTAP, MAB21L1, CELF2, CBX3, TXNDC17, COL4A1, SRI, AK1, DACH1, LHFPL6, CHMP2B, DST, FLNC, RPL22, HNF1B, HNRNPAB, FAAP20, CXXC5, GSPT1, PLTP, ARFGAP2, RUNX1T1, PRKAR1A, PLPP3, HNRNPA2B1, PTPN13, GAS2, KCNE5, SELENOM, FAU, RTN1, SH3GLB1, FOXD1, ARL1, COXFA4, SLC39A4, POMP, SSBP3, DYNLT1, MACROH2A2, ATRAID, PDZK1, NDUFB9, B2M, RPS13, MAP3K1, LAMA5, PPM1G, MZT1, NCOA1, GLUL, DDRGK1, PPIG, HNRNPC, BOC, PRDX2, CFAP20, MXRA8, SRSF9, GGNBP2, REXO2, LUC7L, MRPL47, PUF60, MRPL57, FLRT3, HP1BP3, EEF1D, MYL6B, MRFAP1, MGST3, ARSD, NDRG1, NUCB2, C21orf58, ATP5MC3, MYF6, DYNC1H1, DUT, PUM3, SPCS3, PCNP, FDPS, DCDC2, HNRNPD, COMMD6, CENPN, KLC1, RUFY3, PTMS, DCPH1, MPHOSPH8, UBE2K, TUBA1A, S100A6, IMPDH2, TUBB4B, TFAP2B, SQLE, SH3BGRL, KTN1, HLA-DMB, CRABP1, EDNRB, FGF9, SETD5, CSPG4, FOXN3, LYPD1, ELAVL4, ENPP1, HNRNPM, GPX3, ZDHHC12, FAM162A, ABCC6, HIGD1A, CDH16, WDR83OS, HMGCR, GADD45A, LOXL1, ATP5MC2, NIT2, COX5B, TCF25, CYCS, RAD23B, LSM5, RPS27, SF3A3, ZIC2, LSAMP, EAPP, RPS26, MANF, ATRX, PRKCSH, PFN1, UBE2N, SOX11, CADM1, ERBB4, RPF2, SLC37A4, SLC44A4, THY1, SOD3, CD24, FTH1, TXNIP, PCMT1, GNG5, TTC3, ZNF703, DYNLL1, IFITM2, CDT1, BTG1, GPC2, SGO2, HNRNPK, MZT2B, RDH10, RPL15, COL6A2, COL18A1, UBAC2, SULT1E1, NLRP1, ITPRID2, TUBA1C, TXN, ECHDC2, TFDP1, ARPC1B, CCNG1, NUDT1, ARL6IP1, CLDN7, QKI, CD63, EIF4A1, HMGCL, RGS14, CXADR, EMP3, EBPL, DPP4, LSR, RNH1, RPL35, SIVA1, TINAG, POLR2L, KRT8, SFT2D1, ACOT13, NPW, SSR3, YWHAZ, DBI, SNAI2, ARPP19, SOX2, HNF4A, VKORC1, HSPD1, PEPD, DDT, MMAB, S100B, COL9A2, NAA38, RNF114, NPNT, TMEM219, KIF5C, TSPAN6, RBM8A, NDUFS7, BZW1, MFAP4, CCND1, AURKAIP1, PIP4K2A, CHP1, RHEB, UBE2I, LAMTOR2, HDAC1, PLP1, FBN2, PLPP1, RHNO1, PSMA4, ATP2B1, CCT5, TMSB10, CRK, AKR1B1, AUTS2, COL27A1, CITED1, KCNJ15, MAP1B, YWHAB, YWHAQ, ID3, TMED10, SEMA3B, EPYC, SMARCA5, SPOCK2, CENPK, DPY30, COL12A1, CCDC85B, MFAP2, HNRNPH2, MRTO4, LUC7L2, PSMD2, SPCS2, MORF4L1, ATP5ME, GCHFR, METTL26, CDKN3, ZFR, GLS, TRAPPC6A, UCP2, NUCB1, HIBADH, MEAF6, RPS12, FEZ1, AIF1, BDH2, PRMT1, RNF2, OAZ1, YIPF4, TMEM123, AFF4, SLC16A1, BLOC1S1, MTF2, FLNA, MEX3B, CLTA, ALDH6A1, SNCA, HOXA7, SSR1, CRTAP, LMO4, TCEAL3, FEN1, SAP30BP, PSMA7, TERF1, RND3, CHCHD5, TBC1D1, FRZB, HIPK2, DAAM1, UBE2B, AIMP1, IFITM3, ATP6V0E1, TMEM50A, HNRNPH1, RBM3, DYNC2I2, NQO2, RPL10, POLR2I, MSRB1, RBM7, ERICH1, MTX2, STMP1, SF3B2, SND1, ARPC1A, CCNG2, C12orf75, TMEM52B, PPP1R16A, ARPP21, PCOLCE2, POLR2J, NDRG2, DLK1, RPL26L1, TFF3, SEC61A1, FDX1, PLAC9, UQCRC1, BRI3, HDGF, MAT2A, GTF3C6, GPATCH8, CTSD, PERP, HMGB2, DCAF8, TRIR, TCEAL7, RPL37A, CALD1, TMEM106C, PHF14, DOK5, MME, GPC3, SLC25A39, PFDN2, RBMS3, UBE2T, EIF4A2, CCDC80, FGFR1, ARL6IP6, SF1, TRAPPC1, YWHAH, OAF, SNRPB, PAX9, PGLS, SVIL, ZC3H13, SCD, NDUFB2, HSD17B14, RSL1D1, ADI1, CRIP2, PMF1, GNAI2, GTF2I, MYO6, CEP170, RAB3IP, CD59, TUBB2A, PPP2CA, SMIM1, GCSH, SEC62, NUCLEOLIN, TIMM17A, HOXA10, TRA2A, COX17, CCDC66, CDC5L, FIS1, EIF3F, DMAC1, PHLDA1, AK3, NEB, PPP1CB, UHRF1, SYNE2, IGF2BP2, SLF2, RPP30, TSPAN12, C12orf57, TMEM178A, NPM3, UNC119, KDM2B, ACTB, SHD, NUMB, POLR2C, WFDC2, N4BP2L2, ORC6, TMEM205, SERPINF1, CCN2, SLC3A2, DCTN3, PPT1, FGFR4, OST4, HAGH, DSTN, BCL7A, SGCA, NHLH1, DAB2, NUCKS1, MSC, MED8, DPCD, CALU, AOPEP, KRCC1, MT-ND2, SVBP, BCAN, NEDD8, ENPEP, CHMP2A, COL1A2, SERPINE2, CHPF, TMEM167A, TMEM14C, MIF, PSMD12, PLS3, NACA, CBX1, INSIG2, NOP53, ASF1A, P3H1, SRGAP3, CTHRC1, CCN1, ZFP36L2, EPHX2, TOP2A, ARL3, ATP1A1, RBM47, ARMCX3, PTPRS, SLC25A3, RAP2B, WASF2, PTGFR, BMP4, FOXP2, LAPTM4A, CETN2, PSAP, NDUFV3, ISCU, BOLA3, NOVA1, DLC1, PLD3, CTSK, YBX3, EDF1, ANP32E, BPTF, ENAH, PCBD1, CNTN2, SUMO2, SNRPG, HINT2, ATP5MG, MACROH2A1, KDELR2, SOD1, CRELD2, FKBP3, CENPA, FKBP4, PPA1, FAHD1, COX7A2L, PLIN2, RPL29, YIF1A, LARP7, ALKBH7, FABP5, RALA, KCTD12, CKAP4, COL9A3, AKAP17A, AKAP9, RPS19BP1, DAPL1, MRPL18, SMC3, PAX2, FIP1L1, FRMD4B, AHCYL1, POP7, CARMIL1, WRNIP1, CCDC12, NUTF2, OLA1, RCN2, CCNL1, ATG5, PRKRA, PHIP, CFH, SEC11C, ADAMTS1, PRR13, NDUFC1, GMDS, EIF3A, GALNT11, STRADB, RRM2, LSM4, RPL6, PCSK1N, NES, CDH15, MORN2, CBX5, LPP, COMMD4, MMP2, MT-CO3, C15orf61, SLC39A7, PA2G4, ATP6AP1, PGRMC1, KLHL35, PSIP1, PSMC6, TAGLN3, CNOT7, STAC3, RABAC1, SLC25A6, MDM4, ATG12, LACTB2, HCFC1R1, TKT, PFN2, HGD, POLD2, NAXE, MAD2L2, ITGB3BP, SCRG1, RAB1A, TSPAN4, NUSAP1, MDK, SNRPD3, PDCD5, CENPF, ERH, CCND2, NDUFB1, UQCC2, RPS27A, COL16A1, RPL9, SCUBE3, DUSP23, ILF2, DNAJA1, HINT1, RAC1, CAVIN3, PKP4, PTGES3, FBLN1, KLF6, BBX, NME4, GIPC1, TRA2B, MRPL12, SRRM2, CELF1, STC1, TMEM165, ATP6AP2, OCIAD2, PIMREG, CYB5A, CRYAB, CTSL, DPYSL2, LGALS1, KIF9, SERF2, CDC42EP3, LGR4, COX4I1, ELAVL2, LUM, LMAN1, RAN, SNRPD2, EMILIN1, EMID1, TECR, APPBP2, ARRDC3, GTF2A2, RPL37, TRIO, RAB6A, MAPRE1, SUSD5, FAM3C, NPHS1, MYDGF, GRN, RPL27, POU3F3, SERBP1, SPC25, GLRX5, XBP1, COL2A1, POMC, PDLIM3, ACAT1, ATP5MJ, TBC1D7, TIMM8B, MSRB2, EEF2, PSAT1, RPS10, POLR2G, HLA-A, TIMP1, PPP1R1A, ACSM2A, RBFOX2, MRS2, CSDE1, ZFAND1, MDH2, AQP3, CHMP4B, IRF2BP2, EIF5A, PARM1, STARD10, FXYD6, CNDP2, ERP29, EIF3M, BCAT1, RPS2, TUBA1B, PNRC2, COX6C, MEIS2, RAF1, SCRIB, HNRNPA3, MYL9, UBE2D2, CD46, TGIF1, CHMP5, MEST, NDUFB4, PLEKHB2, TMEM256, CPXM1, MT-ND1, RASGRP3, DCX, OCIAD1, SLC12A1, NDUFS8, IGF2, PTTG1IP, PKM, REEP5, USP22, MGMT, KIF20B, MIDN, COX7B, MIS18BP1, ALDOA, CD99, MCM7, CISD1, SLC25A1, ETHE1, CYP1B1, CMC2, FBXO5, SLC25A5, HSBP1, RPS19, RAB25, MARCKS, CGNL1, MED21, AIFM1, SLU7, RRM1, FAM171A1, MRPS34, NDUFA6, COL8A2, SERTAD4, CCT7, ZDHHC9, GTF2H5, HOXB2, NENF, PSME1, S100A10, ZFHX4, SMPX, MAFB, PRDX4, GALM, IDH2, GPC6, DAD1, SPINT2, SNRNP25, CHCHD2, DCAF13, ISLR, RPL21, CSNK1E, SPTAN1, ACAA2, NDUFA12, MRPL23, BCAT2, RPL3, ARPC3, CAMK2N1, EEF1A1, ANAPC15, FSTL1, FKBP10, SPINT1, HADHB, GPX4, RPS28, MSMO1, DNAJB6, CNN3, CKS2, ZFP36L1, EIF6, VPS28, ERBB3, SON, MICOS10, CPEB4, NDC80, BAZ1A, AKAP12, SNRPD1, GSTK1, YWHAE, TRIM44, COL11A2, BEX3, NTRK2, PODXL, PABPC1, RAB11B, IFT25, CENPW, TMBIM4, COPS4, BLVRB, MRPS7, TSSC4, EDIL3, ARHGAP5, DCTPP1, APEX1, SRP19, ARL6IP5, TM7SF2, HIGD2A, PDLIM4, STMN1, DHCR24, JUND, BTF3L4, AKR1A1, SNRPN, CWC27, RTF1, FGFBP2, CALM1, NFE2L2, SLC7A7, BZW2, RAB14, H1-0, SAT2, RPL36, MYL6, ARHGAP28, PEX2, S100A16, CHID1, CAPN6, PTMA, TMEM60, JTB, DDR2, COQ4, MT-ND6, RGMB, PET100, PDGFC, SNX6, BASP1, CNPY2, QDPR, ST6GALNAC5, ATP6V0D1, DYNC1LI2, SYF2, RAD21, TMEM98, SFRP2, TRIM28, WBP11, TGFB2, RHOC, AGTRAP, AIF1L, TMSB15A, ARL2BP, ATP5F1B, SSU72, RPL39, ARF6, KLHL41, STT3B, RNPS1, DNAJC1, ADAMTS9, RNF5, NPHS2, SERP1, BORCS7, FOXC1, MAGOH, IFNGR2, MRPS6, ARHGAP29, TMEM245, RAB11A, MTDH, BMP3, RPLP1, VIM, YTHDC1, VCP, PSMD11, FUS, SNW1, TAF7, ANAPC16, CDCA4, SCAF11, CAMLG, LYRM4, MOB4, TSG101, STON2, HSD17B10, LAMB2, EIF4EBP1, EPS8L2, CIB1, FADS2, MYL4, OAZ2, EID1, DCXR, BCLAF1, NDUFA13, MRPL52, SET, CTNNAL1, APP, PPCS, KHDRBS1, COX8A, RPL27A, SNRPE, GSTO1, MED28, RPL12, ATP6V1G1, NCBP2, AIG1, CNIH4, BST2, CDV3, NUDC, CYS1, PSMB4, CENPU, RPLP2, TMEM176A, EIF1, ITM2C, SRM, GAP43, ASPH, VEZF1, SIRT2, H2AX, COPS9, SELENOP, USP11, CBR1, ODC1, TRMT112, EIF2S3, THSD7A, SDF2L1, TPI1, CD164, MRPL32, SERINC1, ZNF830, LNP1, SORBS2, BCHE, KIF12, CLDN4, YBX1, PSMD6, PTH1R, FCGRT, EIF3K, PLXNB2, ANXA4, ASRGL1, HERPUD1, RPL32, PSMD7, PFDN4, NPC2, IFI27L2, BRIX1, PAX3, SOX4, PLEKHA3, POLR1D, RBPMS, SF3B6, MGST2, NINJ1, PRMT2, FMO1, SMC4, SDHAF3, MDH1, ATF4, SELENOH, GNG2, AKIRIN1, PCNA, ID2, RTRAF, CPE, STK26, MARCKSL1, ZNF292, HPN, PTRHD1, TMEM160, SMARCA4, TIMM13, SKP1, EMC10, PITX2, CLDN6, ZNF503, NUF2, HACD3, FNTA, PGD, CDK2AP2, DHFR, TUBG1, YWHAG, IGFBP4, FTL, SNX3, GADD45G, LIMCH1, GPM6B, ARHGEF12, MEOX2, SLC27A2, CNTLN, PSMA2, TMEM258, PMP22, TAX1BP1, COX5A, ENO1, NDUFS4, UGP2, MRPL34, TOMM40, RPS21, NOSIP, NDUFA5, HNRNPA1, CHCHD1, KIF22, DNAJC2, PCBP1, ATP6V1F, TMEM230, MRLN, GABARAPL2, SPP1, PTBP1, CKLF, UBA1, HNMT, CHD7, ALDH9A1, PAX8, HNRNPH3, LMNB2, ELN, EBP, JUN, ARID3A, CENPE, HDHD3, MYL12B, ZNF462, C1orf21, ATP1B3, ZC3H15, FABP7, STX3, MEF2C, G0S2, GATM, CAMTA1, MITF, CERS2, PAPSS1, ENPP2, COX20, HMGA2, SBSPON, CCNA2, RPLP0, THBS1, CHCHD3, ENTPD5, HES6, PRXL2A, KIF1B, NSD2, NSRP1, TSC22D3, FDFT1, ACTG1, EIF3D, CTSC, GLMP, MID1, PTN, TSPAN3, AP1S2, SRGAP1, UTRN, PDCD6, GYPC, KPNA2, DPM1, GSN, COTL1, EIF3H, TMEM208, MYL1, CNOT2, DBN1, RPL7A, ECRG4, EZH2, MTHFD2L, LRRN1, CDC123, RPS3, TTYH1, TBCA, COL5A1, BMP7, AP2M1, MT-CO1, CAP2, UBB, CCDC198, HECTD1, PRELP, HEBP2, CLIC1, NAP1L1, PPIA, UBE2V2, SYAP1, CYB5B, TPM4, UQCRFS1, CSNK2B, GJB1, RNASEH2A, B4GALT1, SPCS1, USP18, H2AZ1, WDFY1, PTGR1, ZNF426, RPS27L, GTSE1, RPS7, PSMB2, HNRNPA0, NOPCHAP1, ATP1B1, MND1, MIMS2, KIT, DDR1, SRSF3, NFATC3, CHLSN, PPIB, QPRT, PPIL4, NSG1, PNN, UBE2E3, SELENOT, TNNT1, MOCS2, KDM5B, CSNK1A1, SFPQ, DSEL, RPS11, EIF5B, CCDC167, RPS24, PCBP4, ERBB2, TMEM147, NDUFB3, RTN3, SSR2, TYMS, IL11RA, SNORC, TCF21, RANBP1, RPS20, CALM2, LMNA, NME1, CAPG, IFT22, CALR, RPL23A, GOLIM4, HNRNPR, ADRM1, INSR, JAM3, CIRBP, PLEKHA5, VDAC2, MRPS5, EML4, DNER, GDI1, PTTG1, PDE4DIP, UBL7, IGFBP7, TMED2, KRT19, RPN2, PRDX1, SRSF5, RPS25, OSTC, RPS9, PSME2, VAMP5, RBM25, MIEN1, TNNT2, EFEMP2, BEX1, DNPH1, PNKD, RFLNA, UROS, MKI67, KNOP1, PFDN5, IGBP1, SURF4, HTATSF1, STRAP, WLS, MED30, STOML2, FARP1, HNRNPF, IL13RA1, BGN, FAM133B, TIMP3, CDK4, TRAM1, CHAD, RFC4, TGFBR3, TPM3, PNRC1, KPNB1, ZFHX3, CD9, MPHOSPH10, CCNB1, LIMA1, ECH1, RBMX, GAS1, BCAP31, NDUFA11, ACTC1, MVB12A, IER3IP1, DMKN, RDH11, ILKAP, CD81, CRB2, COL5A2, NEU1, HOXB6, ARL4C, H4C3, NREP, PHB2, GLIPR2, CLDN10, SPARC, NKTR, INSIG1, ZKSCAN1, SNRPA1, EFNA5, NID2, SAR1A, DNTTIP2, GALNT2, FBXL5, UBE2J2, RBM6, ACADVL, NUDT4, SMIM14, ACAN, PABPN1, DPYS, HSPG2, ILF3, LBR, TCF4, RAB5C, EEF1B2, TNRC6B, MLEC, MPC2, ITGB1BP1, H2AZ2, SMIM30, NEXN, SOX6, RACK1, HSP90AA1, MRPL11, VEGFA, BIRC5, EZR, INO80C, SDF2, MPST, DPM3, SMC1A, ARF1, RPL13A, ESRP1, KIDINS220, ANXA5, COX7C, PHF6, OGN, XYLT1, LGMN, BNIP3, TERF2IP, TTC14, RAD51AP1, FKBP2, VAMP8, ZWINT, BEX4, VDAC3, COPS8, DDAH2, SSBP1, LMCD1, SYNGR1, RRBP1, NBEAL1, RSF1, COX6A1, NOTCH2, ATOX1, PCDH9, PDIA3, RPL30, PCP4, C1QBP, VPS35, ASS1, CDH2, BLVRA, LSM6, LAMTOR4, BLNK, EEF1E1, KGD4, RNF181, BSG, C5orf15, GINM1, CCDC34, PSMD8, SAC3D1, RPL11, P4HA1, COPS3, MMP14, PTBP3, PBX1, GAMT, ZNF428, PDLIM7, RPS23, S100A4, NSA2, MT-CO2, RPL13, TIMP2, CSRP2, CHRNA1, PGAM1, NIFK, NDUFB11, SAT1, MCM3, CYSTM1, VAT1, DHCR7, SMIM24, OXA1L, RPS15, SOST, MICOS13, SKA2, ARHGDIA, SCFD1, LHX1, PLOD2, H3-3A, RPL8, CDK6, WT1, EI24, UQCRH, TMED4, TBCB, COA8, RAB29, TJP1, GHITM, EFNB1, SAE1, CARHSP1, STMN4, EIF3G, ATP5F1D, C1QTNF3, UQCR10, PSMB5, MRPL44, RPL35A, VBP1, ENY2, ITGB1, MIA, PPIC, CAPN3, TRPS1, VAV3, LY6E, PTPRD, CANX, PTPRF, CLK1, PMEL, TNNI1, VAPA, CRYL1, TMA7, NRP2, NHLH2, DCC, IFI16, DNAJC9, LAMB1, CUBN, CAPZA2, ACTR3, ARLN, TPM1, MYC, SARAF, CD44, COMMD8, AGPAT2, RHOA, PCDH7, SFRP1, RTN2, DTD1, HSP90B1, WWP2, MDFI, SRSF10, DEK, BTF3, SCOC, COA1, MXD3, RPL18, KLHDC2, CBR4, NRDC, THRAP3, RPL4, SMS, GOSR1, RGS3, TMEM14A, TAX1BP3, ARGLU1, ID4, RPL31, CHD4, KDELR1, CNBP, KAT6B, RXRG, SRSF7, PARD6B, GLYATL1, RPL5, HMGN3, PCSK9, PXDN, RPS16, NDUFAB1, PDIA6, SNRNP70, DDX5, HOXA9, DHX36, POLR1F, PCLAF, PSMB3, EIF3I, CTNNB1, UGT2B7, FSCN1, APLP1, PLAC1, SSB, PRDX6, SCRN2, DDX10, RPS4X, VMP1, UCHL1, MATN1, ZNF106, BCAS2, CFAP97, EIF1AX, DLGAP5, SLC39A5, SERINC5, RSRP1, MMADHC, TXNL1, FN1, SLC38A1, PHACTR1, GLO1, P3H4, EPHX1, CNKSR3, APOE, EPN1, UBE2D3, UBC, EBF1, DDIT4, STUB1, OS9, COL9A1, NRK, PCDH17, FOLR1, ANAPC13, SERPINH1, MACF1, MT-ND5, MRPL36, ZCCHC17, SPARCL1, MINDY2, PICALM, HTRA1, APOM, UBL5, SRSF2, ANXA2, MAF1, RPL41, RPS15A, ATP5PF, FGFR3, GNB1, YTHDF2, SRP14, GTF3A, CEP57, RPA3, SESN3, CHADL, PPFIBP1, MGP, COMMD2, PSMB6, ANAPC11, ITGA3, GOLGB1, MSI2, ARL2, COL11A1, COL6A1, FBXO7, CMTM6, SMC6, RPS17, HSPE1, RAB13, MAP4K4, LGALS2, S100A11, ARPC5, PLOD3, GPBP1, ITIH5, TCEAL2, HES1, TFAP2A, GGCT, MTCH2, GMNN, ANP32A, SELENOS, MAGEH1, PARK7, H3-3B, LTBP1, PPP1R14C, CALM3, ENC1, CTXN1, PPP1R14B, UBE2S, LRRC59, TSC22D1, CRMP1, GPR143, APPL1, LUC7L3, ZBED11, TCEAL4, BEX2, DNMT1, USP1, LDB2, EPCAM, NHP2, MYL12A, SOX10, NDUFB10, LMNB1, TYRO3, MMP17, CTTN, SUPT16H, NSD3, NDUFA3, DHX15, ALDH2, LPAR4, HOOK2, HSPA5, GNG11, EIF5, ARHGEF3, GGH, TMEM134, ELAVL3, PHF19, SPTBN1, PRELID1, KLHL13, RWDD1, TOMM22, DLD, MYOD1, MRPL28, CUTA, TMEM70, LTAP1, COA4, EIF1B, PPDPF, PAPPA, PALLD, TNS2, CLU, NUDT3, TMEM97, RTL8C, SLIRP, CLCN5, BRD3, TPGS1, TMED9, LY6H, BACE2, ANK3, HELLS, DDAH1, GDI2, RPL39L, RPS14, HMGB1, SDC4, NICOL1, NEFL, RPL36AL, LDHB, VDAC1, RPS3A, GNAQ, LAMC1, APRT, SIX1, MRPL50, HNRNPU, NHERF2, PARP1, PSMB1, DYNLT2B, PHF23, GTF2B, UCMA, PSMC3, BRK1, MT-ND3, SNRPC, AURKB, RPL38, MRPS18C, MORF4L2, DAZAP2, AP1M2, MRPL3, JOSD2, LTBP4, MYOG, FXYD5, LEPROT, NECTIN2, CAST, TMCO1, CKAP5, ANXA1, CEBPD, RBMS1, MLLT11, TSHZ2, MGST1, HAPLN1, TMEM176B, HOOK1, LSM3, RPS6, NDUFS5, EIF4A3, DES, HEXB, MYO10, LRIG3, FOXC2, RHOB, OLFML3, S100A13, TPX2, PBK, CIAO2B, MT-ATP6, GPAA1, FMOD, COA3, CNMD, ITM2B, TIMCC, PRC1, AK4, GSTM3, NAA15, PDIA4, CLIC4, RBX1, EIF3L, HSP90AB1, GINS2, CRABP2, EPB41L5, MRPS10, VGLL2, BANF1, NPM1, NDFIP1, UBA52, SUMO1, PALS1, TMEM106B, HMGXB4, ATP5MC1, TTLL7, SNRPF, SNU13, NDUFC2, NDUFB6, SH3KBP1, RPS5, PRRC2C, GSTA4, CYTL1, MMP24OS, GOLM1, FYN, RPS8, TPM2, CENPM, SLC3A1, WDR54, RAB2A, SMARCA1, MATN4, SNRPB2, PTS, SH3BGRL3, RPL17, RPL22L1, BKGD, TSTD1, RIPOR1, TOLLIP, UXT, AP2S1, MAGED2, GDF10, MAB21L2, RPL7, BNIP3L, MPV17, STX7, UBE2C, GPRC5C, NOP10, NDUFA2, CTSB, CLDN5, SAP18, LIMD2, SCG3, CHCHD10, RHOBTB1, NR2F6, SF3B1, HES4, HDAC2, SSR4, CWC15, RBM39, TUBB2B, CKAP2, CYB5R3, NGFR, PODXL2, MEGF10, CYBA, MECOM, SLBP, FOXP1, EMCN, CFL1, MTIF3, ITM2A, TP53I3, SUCLG1, RPL10A, DDN, MMP16, NFIB, TMEM59, CKS1B, MFGE8, TACSTD2, SMDT1, EIF4E, COX14, GAPDH, ANP32B, RPL14, RERE, KMT2E, ISYNA1, CREB5, ROBO2, ABHD11, PIN1, LRRFIP1, MRPS21, CITED2, TSPYL1, SPATS2, DDX17, SINHCAF, USH1C, TRIP6, MAL, ERGIC3, UGCG, ARID5B, RBBP4, CLIC5, GSTP1, COL4A2, EMP2, RMI2, PDLIM2, CDCA3, STMN2, NUP54, MT-CYB, SMNDC1, PTPRO, RNF7, ADD3, JPT1, DNAJC8, SEMA6B, UQCRB, RCN1, GRB2, NHERF1, RSRC2, ALDH1A1, RPL24, NASP, DPYSL3, SELENOW, ORMDL1, POLR3K, C14orf119, PON2, GMCL1, TK1, NDUFV2, NDUFA1, CDH11, NDUFB8, CLTC, MCUR1, MEX3A, MRPL42, SLC51B, TPPP3, AKR7A2, HOXD8, P4HB, CYC1, RAB7A, TMEM14B, MAP1LC3B, PCOLCE, CDC20, NDN, SELENOK, MAP1A, SRP54, HNRNPDL, CLTB, RAB11FIP2, SIGIRR, SYNPO, HMGN2, WDR33, IDI1, ELOC, NR2F2, PHB1, ACVR2A, MT-ND4, PEBP1, APLP2, BUD31, LAPTM4B, TMEM68, CDC42, MAP1LC3A, PAICS, TYRP1, CCNB2, RPS29, NKAIN4, RNASEH2C, PRDX5, RBBP7, RBP1, FADS1, ANXA6, SKP2, SEC63, MAP2, HMGA1, SSBP2, COX6B1, IVNS1ABP, NDUFB7, DCN, MZT2A, PHGDH, LSM2, CDKN1C, IMPA2, TOMM7, TUBB, SUB1, ELOB, H2AJ, KRT18, METRN, DTYMK, RAB32, ZDHHC4, ENSA, ASPN, KIFC1, ZEB2, CKB, TMSB4X, DDX24, PAFAH1B1, GET1, MRPL51, SDCBP, RPL34, LRPAP1, CHD9, ERG28, RHOBTB3, AP3S1, NDUFS6, SQSTM1, WSB1, UQCRQ, PAK3, NDUFAF3, SLC2A4RG, ANKRD12, SALL1, GPX1, UBXN4, PAFAH1B3, PITX3, RPL26, RAB34, BAZ1B, IL32, MCRIP1, PPHLN1, SLC16A4, CHCHD6, CCND3, FBXO21, VAMP2, CCDC59, COPE, TMEM141, IGFBP5, PTOV1, FLNB, TPT1, MCTS1, HSPB1, ST13, GUK1, GLRX, ZNF706, RPL19, TSPAN1, BBLN, GOLGA4, CST3, RPL18A, XIAP, ITGA10, PAPSS2, SPTSSA, PLEKHA1, ECHS1, CXCL12, PRSS8, COX7A2, HMGB3, VIL1, PAIP2, EMC6, TMEM150A, MESD, IK, FXYD2, NDUFAF4
Column: 41467_2019_13382_MOESM4_ESM.xlsx-ST1_D29_batchcorrected_cluster-Unnamed_6
Caption: different human iPSC lines (generated by different methods, episomal or Sendai virus; Supplementary Fig. **1**)  Supplementary Data 1

Genes (373): TUBB2B, NUCLEOLIN, TMBIM6, DBI, UCHL1, SRSF3, HNRNPF, PSAP, PSMB7, GTF2H5, KIF5C, BPTF, MAGOH, ATP5F1B, HSP90AB1, HNRNPM, PIF1, PSMB5, BCAP31, PDIA3, SERPINH1, BRI3, NQO1, FABP5, TPT1, XRCC6, DYNLRB1, ATP5F1A, NIFK, CDC20, CSDE1, KTN1, ARPC4, SCD, PRRC2C, PPT1, TXNDC9, ACAT2, APLP2, TUBA1A, SNRPG, CD320, L1TD1, PSMB3, SRSF7, HSPD1, SET, PSMC1, FDFT1, BUB3, LDHB, TUBB, MT-CYB, PSMD2, PPIB, LSR, CALU, ERP29, MTDH, CCT8, MT-ND4, EIF3I, MRPS6, CTDNEP1, DDX17, MIDN, ANP32E, ADM, AKR1B1, SLC7A5, SALL4, SF3B6, PFDN5, ATP5MJ, KPNB1, PSMB1, DHCR24, SRRM2, MLEC, POLR2K, SOX4, EIF4E, RPS27L, USP44, NOP56, POLR2G, PFDN4, FGFBP3, PODXL, ANXA2, ALDOA, PPIA, EIF3A, PRDX6, MT1X, SSBP1, ILF2, TAF1D, RRBP1, CCT5, YWHAE, SAR1A, PRDX1, LSM5, HSPB1, MT-ND5, SLC38A1, PAFAH1B2, TALDO1, UBXN4, DBN1, MRPS25, UBE2N, SNRPD3, ACTB, HSPA8, SNRPD1, MESD, CYBA, MT-ATP8, HMGCS1, FKBP4, EIF4A1, PRKDC, CALM2, MDH2, MT-ND1, UBE2C, PSMD4, RUVBL1, FLNA, SPINT2, THRAP3, GANAB, CYP2S1, CNPY2, SNRPD2, ALG3, PARK7, CD81, CANX, HSP90B1, HNRNPK, RCN2, XRCC5, HNRNPH1, CD63, TUBB6, SRP9, SIGMAR1, TAGLN, PPP1CB, CHD4, DNAJC8, EBP, TBCB, AFDN, TUBB2A, MGST1, ANKRD11, HELLS, SELENOS, ENAH, SLC16A1, RBM8A, SMARCC1, TCF7L1, RPS29, DUT, ADRM1, PHGDH, PRMT1, RPL37A, SEPHS1, UBC, H4C3, MT-CO1, EIF2S3, ATP1B3, CNOT9, CAPZB, CDC42SE1, WDR43, CAPZA1, PRDX4, MT2A, BSG, PTGES3, TET1, ATP5IF1, MT-ATP6, NSD1, SALL2, JADE1, PSMC3, AKAP12, ARL6IP1, HOOK2, EDF1, CDC42, RNF145, IFITM3, S100A11, GJA1, SLC39A1, ZNF462, FGFR1, SLC39A10, DSTN, LDHA, TNRC6B, ATP5PO, TP53, SEC62, UBB, JARID2, MAP1B, RPN2, NDUFS5, NUDC, PNN, SOX2, NME1, GIGYF1, HNRNPA2B1, PSMA4, KRT18, MT-ND3, DNAJB11, IRF2BPL, PTPRS, GSTP1, TOR1AIP2, SOD1, CALR, COPE, MT-ND6, UBE2M, CFL1, RARRES2, EIF5A, VCAN, GAPDH, SNRPB2, GTF2I, SQLE, UQCRB, TUBA1B, PA2G4, MRPS33, PKM, LAPTM4A, NDUFA1, CRABP1, FANCD2, HSPA4, ENO1, MAD2L1, VRTN, CCT3, FKBP3, VCL, CLTA, CCT7, MRPL13, RNF181, GPC4, SOX11, NDUFB4, SKP1, LIN28A, PPP4C, SETD5, EIF4EBP2, PSMA2, KPNA2, CKB, VDAC1, FADS1, SNRPE, SSB, MFGE8, EMC10, LAPTM4B, PSMB2, MT-CO3, IGFBP2, MDM4, C1orf56, CENPF, LMAN2, NR6A1, TKT, EPCAM, USP22, SEC61G, MT1H, MGST3, STMN1, MYL9, FADS2, TUBB4B, CRIPTO, EIF6, PFN1, PDIA6, TECR, MYL6, PIM2, PSMC4, MT-ND4L, SNRPF, BCAT1, ERH, HSPA5, HLA-C, SF1, MT-ND2, ATP5MF, SLC3A2, MT1G, PDIA4, CXADR, PPP1R14B, SUB1, CLDN6, S100A10, PRDX2, PSMB6, CTNNB1, CKS2, P4HB, PGRMC1, TRA2A, YWHAQ, WTAP, SLC1A5, SAP18, TPI1, TMED10, ATP6V0B, MICOS10, RTN4, SLC2A3, COX7B, NPM1, APEX1, NDUFA6, PABPC1, PEBP1, MAT2A, RSL24D1, PGK1, PSMD8, APOE, SRSF6, TUFM, NECTIN2, ACLY, SFRP1, RPL31, SSR3, SNRPC, PRPF38B, ZFP36L1, MT1E, CTTN, MORF4L1, APP, C19orf25, RAN, PLD3, MT-CO2
Column: 41467_2019_13382_MOESM7_ESM.xlsx-ST7_iPSC_batchcorrected_celltyp-Unnamed_6
Caption: Analysis of **4**  Supplementary Data 4

Genes (1115): EIF3E, SELENOP, B2M, CENPN, SQLE, ACTR3, CORO1C, LIMA1, RPL6, GALNT7, DBF4, TGFB1I1, HOMER3, HSP90B1, PTGER2, MT-CYB, LSR, TPX2, ARID5B, ANXA2, TOP1, CFL1, EVA1B, FILIP1L, TSPAN4, RARRES2, PFDN2, GREB1, HYAL2, ALDOA, FADS1, ARL4A, TUBA1A, DYNLT3, MYDGF, EPHA4, GMNN, CCN1, PRTG, LUC7L3, CTTN, ATRAID, CBX5, OAF, RNASEH2A, ZFP36L1, POP7, MCM10, DYNLL1, ERGIC3, OIP5, NENF, CECR2, TIMM8B, SORBS2, NAP1L1, CD151, DNAJA1, BST2, SORD, MAD2L1, RBX1, PLTP, AUP1, ACTA2, RMI2, SNRPF, ATP5MK, RPS4X, YWHAE, FBLN1, RPL39L, MEIS2, GLO1, MCM5, FERMT2, SNRPE, EMP3, PPP1CC, PSMC3, CSNK1G2, RANBP1, ATP5MC2, RPN1, VDAC1, E2F1, HELLS, APOE, SSBP3, CDX4, CDCA4, COXFA4, COL2A1, SULT1C4, RPL35, TLE1, CDC42EP1, PSMB6, CYBA, RCN1, WFDC2, EMC4, ACTB, TCEAL7, PDPN, HBE1, ATP5MJ, HOXB8, CD63, TKT, CENPH, PSAP, NDUFS5, MDFI, PHF14, ATP2B1, PCNA, NQO1, SELENBP1, CENPU, CCNG1, LIMCH1, MEX3A, TPM3, PHKG1, CLDN6, MT-CO1, PPIA, UBB, CDCA3, MYL12B, TMEM165, DUT, TYMS, HGSNAT, RBM8A, SRM, SOX11, EXOSC8, VASP, PRDX2, DNAJC9, HJURP, KIF23, SLC39A10, YIPF3, ERH, TMEM88, LRPAP1, CDC25C, ID2, TLE4, NDUFB9, DNMT1, PRRC2C, CCNF, TAX1BP3, CTNNBIP1, MIS18BP1, MFAP2, HNRNPAB, MAP4K4, APLP1, SEMA6A, GRN, COX17, ANXA1, OLFML3, LSM3, IER2, GANAB, ATP5F1B, ATP1A1, COL9A3, GIGYF1, CNIH4, SNRPD1, EIF4B, ARHGEF39, PRAF2, USP1, SNRPG, MXD3, VMP1, DAAM1, EBPL, MRPL51, EIF4A1, G2E3, KNSTRN, DAPK3, HMGCR, NEU1, GINS2, ARHGAP11A, PGAM1, HOXC10, CDCA2, HES4, DDAH1, SUB1, S100A11, WDR1, SOX12, COX5A, TROAP, REXO2, BIRC5, RPL10A, QKI, CAPZA1, SPTBN1, VGF, CLMP, HRAS, MDM4, CD24, FGFBP3, PTMS, DYNC1H1, CENPV, CDK4, LBR, LASP1, CRB2, CNN2, SGO2, DYNC2I2, POGZ, MAP1LC3B, JPT1, TGFB1, DOK4, HNRNPK, MEST, MMP2, CTNNAL1, OLFM2, ACTG1, FAM177A1, CKB, ARL6IP6, SNRPD3, HOXA9, RPL13A, POMP, PERP, CDH24, UBE2L6, H2AX, TECR, TRIP6, TIMP3, APP, SPINT2, TMSB15A, SKP1, KRT19, TMA7, AP3D1, FZD2, IGDCC3, ECT2, MSX1, ARPC5, AXL, TSPYL1, PRRC2A, AOPEP, ROCK2, NOB1, HSPA8, ACSL3, CAVIN3, PPT1, APLP2, DTL, KIF4A, ZBED11, HNRNPH2, ASF1B, COL4A1, KMT2A, ARID3A, PRKCSH, FTL, RRBP1, TSC22D1, TGFBI, NUDC, RHNO1, ITGA5, IFT25, TCEAL4, RHOC, H2AZ1, CCNA2, COTL1, CTSB, RTN3, FLNB, ANKRD1, MT-ND1, ADNP, YIF1A, LDHA, KRT8, NPM1, PNRC1, MORF4L1, FHL2, IGF2BP1, PKM, SEC63, IFITM2, TM9SF3, UQCR10, FABP3, NDUFB3, GNB1, ID4, CALU, GNG5, CALM3, B3GAT3, GSTP1, SEC62, TAGLN, CALM1, ITM2B, ACAT2, TOMM20, MANF, CANX, MRFAP1, HP1BP3, TPM4, CADM1, SPC25, RPA3, ISG15, CAVIN1, SDF2, NDUFS6, AFDN, NASP, TMEM98, CALD1, CNN1, RPL7A, MVD, VCL, S100A6, SNU13, PTPRS, RBM25, PAFAH1B2, UBE2C, ARL6IP1, PTK7, TUBB2A, CIRBP, HMGB3, SERPING1, CD276, BRD4, LMO4, FKBP1A, RNF26, CDT1, PSMA3, MIDN, RTN4, CREM, NUF2, SORBS3, EMC10, SFRP1, MCOLN3, ARID1A, KIF20B, ISYNA1, ID1, EPB41L2, TNFRSF12A, ARID1B, ARL6IP5, FSTL1, UBALD2, ITM2C, CTSD, HSP90AB1, ADAM19, MT-CO2, ZNF462, TTK, FN1, SFPQ, ATRX, CDH2, RPS3A, DEPDC1, SEC61G, ITGB1, ERGIC1, HOXD1, POLR2J3, COX7B, CTSC, TSPAN2, MTCH1, MYADM, PRDX4, HNRNPF, RNF181, CDCA8, DCAF7, SNRNP40, HOXC9, HOXC8, BEX1, OXA1L, AKAP9, CAV1, MAP1B, RPS7, DHRS7, BANF1, CHD7, CDK1, SRSF7, RRAS, HACD1, ATP1B3, TRA2A, CACYBP, NES, RBM6, MAP1LC3A, SCAMP4, UBE2S, MT-ND5, BOK, HOXA7, FJX1, PIMREG, RABAC1, NPW, LTA4H, RSL24D1, AURKB, ACTA1, TWSG1, C21orf58, ATP5PO, MLLT11, KIF20A, HNRNPA2B1, CENPA, SCG5, LPP, NDUFB4, TPM2, CDKN3, EEF2, SH3BGRL3, SHC1, SETD5, COL4A2, UBE2E3, PON2, PDLIM7, AP1S2, PCLAF, CHCHD2, CD164, CSRP2, RHOB, TMED9, RSRP1, PHF19, SLBP, P4HB, ATP6V0E1, RPL7, CLTB, RRM1, VCP, MPZL1, TXNDC12, AHNAK, CNN3, DEPDC1B, PTGES3, PPP1R15A, EIF4A2, POLR3K, RCN2, PXMP2, CDCA5, MT-ATP6, TP53, BACE2, MT-CO3, RPS6, DSTN, DUSP5, HMGB2, RHOBTB3, TSPAN5, PEA15, HSPB1, ACTC1, SSBP1, RPN2, APMAP, ABRAXAS1, COL1A1, NSD3, TLNRD1, NUDT1, VIM, FDFT1, MXRA8, TMSB10, ANP32E, AP2S1, SIVA1, PIF1, TK1, UBE2T, TPRKB, SET, TMEM106C, TUBA1B, GADD45B, POC1A, ERV3-1, RAB31, S100A10, PRDX3, NSD1, RBP1, PSRC1, CHAF1A, RPL34, EIF3H, HAPLN1, CEP55, FHL3, PBX1, CKAP5, LAMP1, ATP1B1, H4C3, DDX17, MYBL2, COX8A, CENPW, TNNI1, HSPE1, IGFBP2, GBX2, USP22, RPS4Y1, SKA3, UBC, HOXB9, SRSF3, LTBP1, HAND1, MCM3, LRRC59, CDK2AP2, GGH, ZMYM2, SOX4, PNISR, HMGN2, C1orf56, TFDP2, MND1, SELENOS, CDC42EP5, CDC20, NDUFA6, DEK, RBMX, MRPS6, SRP9, RPL35A, ATP5F1A, KRT18, POLR2G, RBM39, SRSF2, KTN1, MORF4L2, PSENEN, MSRB3, CRYM, LTBP4, ARHGAP11B, AURKA, ERG28, ARF4, UCP2, CD74, NOC2L, PICALM, ARL4C, VBP1, LSM5, COL1A2, NKTR, MRPL10, ABCD4, CPXM1, EMC9, PRXL2A, CCDC85B, MXD4, NDUFB2, CALR, INSIG1, VRK1, RPL10, FRMD4A, LOXL2, MT-ND6, GLRX5, MCM4, ST3GAL4, ZFP36L2, TM7SF2, PSMA4, TPT1, LSM4, CKS2, ZNF703, ZNF581, DHCR24, PA2G4, HNRNPA1, PTMA, IL32, HOXA5, SDC2, SLC75A1, LINGO1, CD320, CD59, CCT5, JAGN1, M6PR, PBK, FEN1, WTAP, WFIKKN1, RPL5, MYL6, PDCD5, DUSP6, NDUFA1, RGS3, DYNLRB1, PMF1, RAN, HMGN3, PALLD, YWHAH, SLC2A3, SCD, ANKRD12, CLU, PHLDA2, PSMC5, DCBLD2, GOLM1, PDIA6, SMC4, CLSPN, G6PC3, LAPTM4A, ILK, SALL1, DBN1, SNRPB, SMTN, YWHAQ, RFC4, SPCS2, TIMP4, CARHSP1, PCOLCE, EIF3A, UNC5B, TIMP1, HNRNPDL, ZKSCAN1, CSRP1, SYNC, RPL31, SEMA3A, ERP29, UBL5, MAGEH1, CKAP4, PPP2CA, MESD, URAD, OCIAD2, CDH6, SSR4, HSPA4, MAGED2, KIF2C, TUBB6, REEP4, PEG10, MYH9, LGALS8, DLK1, NUDCD2, RAB11A, RAC1, PSMB3, JUN, UBE2R2, LMAN1, TSHZ2, CXADR, ITGAV, NUCKS1, ZWINT, DCTPP1, PRELID1, CCDC18, ANXA6, DNAJC8, TMCO1, KDM5B, SNRPN, PRCP, H3-3A, MTDH, CENPM, PFN1, IDH2, SCPEP1, RPL22L1, CYP26A1, PPP1R14B, RPA2, CNPY2, WNT5A, KIFC1, LGALS1, SLC25A3, BAALC, TPM1, CDH11, ANKRD11, NEFL, NME1, ATP5MF, SARAF, PTTG1IP, UBE2M, LOXL1, HSPB8, LIMD2, VCAN, KPNA2, ARID4B, UHRF1, DLGAP5, NCAPG, DDX39A, SYPL1, MIF, ROCK1, UQCRB, FGFR1, PSMB2, ID3, FAM3C, EZH2, MZT1, SOD1, SMCO4, SSB, TTC3, GRINA, TUBB4B, PXDN, EFEMP2, UGP2, SLC16A1, NUTF2, SSR2, NCAM1, TACC3, ORC6, MT-ND2, ASPM, NDUFA2, BGN, HOXB3, PSIP1, BCAP31, RPL18, UBE2N, KIF11, TRAF4, PTTG1, CPVL, EIF4G2, TPI1, FABP5, CDC42, CCT8, XRCC6, RACGAP1, NUSAP1, PPDPF, SNRPB2, SMC2, SKA2, TIPE1, ATP5MG, PLS3, EIF4EBP1, BCAR1, ATP6V0B, FSCN1, CNOT9, MIS18A, DTYMK, TMPO, CAP1, GLIPR2, TOR1AIP2, NDC80, SLIRP, ARPC2, RPL11, CTHRC1, PABPN1, LIG1, BASP1, SMS, LMAN2, RBMS1, WASF2, ATF6B, CA3, ASAH1, LPIN1, SNRPC, IRF2BPL, P3H4, COPS8, MT-ND3, ENY2, KIF22, RPS13, GTSE1, SERPINH1, MKI67, RHEB, RACK1, EIF5A, TMEM121, ST6GALNAC5, ATP6AP1, IGFBP5, EIF1AX, DAD1, MT-ND4, PMEL, FHL1, KMT2E, RAI14, BEX2, CCNB2, CDC42SE1, HMGN1, EXT1, SNAI2, CCND2, XBP1, ILF2, PGP, CD81, PABPC1, MLEC, SNRNP25, TLN1, TRIM28, RHBDD2, DBI, S100A16, GLG1, PMAIP1, MDK, RAD21, GPM6B, MCTS1, NHP2, CAPN2, CKS1B, ATP5ME, TSPAN3, SAPCD2, HSP90AA1, RPS25, CMC2, LMNB1, EIF3D, ANXA3, GPC3, MYL12A, CLPTM1L, CITED2, PPIB, CSNK1E, RPS15A, PGK1, CENPK, RAD51AP1, HOXB6, SELENOW, ZYX, KIF14, TMEM59, IDI1, PDIA3, COL5A2, MSI1, TNRC6B, HNRNPH3, H1-10, SGO1, HDGF, HOXC11, TMBIM6, TAGLN2, HLA-A, TUBA1C, SPARC, MARCKS, CTDNEP1, NT5DC2, AKAP12, KDELR1, TXN, SACK1D, TRAPPC2L, PRSS23, TCEAL9, MSMO1, ARHGDIA, NEXN, HSD17B12, CALM2, UBXN1, HNRNPH1, GPSM2, FLNA, ATP5IF1, FOXP1, ACTN1, BPTF, STT3B, MAN1A2, PHLDA3, ODC1, HSPA5, CCN2, PDLIM2, CHP1, SMC1A, EIF3F, GTF2I, CENPF, WLS, RPS8, CD99, TERF1, CTNNB1, SOX2, HNRNPD, MCM7, CHD4, CKAP2, OAZ1, PGRMC1, ATP5PD, SNRPD2, HOXB4, PLD3, NOP53, ITGB3BP, KIF5B, RPSA, GDF11, RPS18, DHCR7, CCNB1, HOXA10, TUG1, NHLRC3, RFC2, DDIT4, BSG, CST3, RDH11, TUBB, SAT1, MACROH2A1, NECTIN2, DDOST, NUCB1, MYC, FKBP10, GPX4, NONO, EDN1, SC5D, KPNB1, HMMR, NR6A1, IGBP1, RRM2, DNAJC15, LAPTM4B, ANKRD40, MFGE8, TMED4, DNAJC1, PLPPR3, TOP2A, GSN, SLC39A1, TMSB4X, SBDS, HMGB1, EBNA1BP2, WSB1, CKAP2L, VDAC3, RPS3, RSBN1L, EIF2S3, PPP1CB, SPDL1, H2AZ2, PITPNM1, EIF4E, CLDN11, CDC6, IER3, SAE1, TMED10, TLK1, ACTN4, PRC1, PDIA4, BOC, RPL26, HMGA2, TUSC3, ENO1, UQCC2, GOLIM4, CCDC34, HMGCS1, CYCS, PCBD1, TSPAN6, STMN1, CLIC1, CCDC80, SUMF2, NR2F2, PSMB1, PIGT, KDELR2, NPC2, SRSF6, PRDX1, MICOS10, EIF3L, ABRACL, DES, PLK1, PRRX2, DMWD, C3orf80, PSMA7, ANAPC11, NEK2, FOXM1, DHFR, CENPE, HACD3, FADS2, MYL9, CCND1, MLLT3, DNAJB11, BUB3, LIMS1, ANXA5
Column: 41467_2019_13382_MOESM9_ESM.xlsx-ST9_D7_batchcorrected_AS_cellty-Unnamed_6
Caption: markers of mesodermal differentiation with actively proliferating cells21 (Supplementary Fig. 11C, D; Supplementary Data **6**)  Supplementary Data 6

Paper: PMC6884507 (part 4 of 4)
